Source: Rummagene, which extracts columns of genes from supplementary tables. Genes are given as human symbols even where the study used another organism, and not in the table's order.

Genes (808): ESYT1, BAK1, PINX1, SNX8, CORO2A, GK, MRTO4, ISG15, LIMA1, ZNF184, SLC71A1, RNASEH1, SNRNP27, ANGPT2, PIGV, RAB28, MAPK6, CSNK2A1, SLC43A3, NLRP11, PRRG1, C6orf89, NUDT19, CASC3, GORASP2, PPP1R2, PDCD7, ACADM, NDUFA3, PRRC1, PTP4A2, MTRF1L, MED9, TXNIP, CISD2, SAMHD1, LY75, CEBPG, EIF1AD, CRLF3, NIPSNAP2, CCDC71, SLC35A3, MNDA, BTN2A2, IFTAP, AP2S1, SEPTIN11, UFC1, RAC1, IFIT2, ELOA, FSAF1, PARVB, HSPA8, ARPC1A, DUSP12, ADO, BOD1, MSH2, RDH10, VMO1, BUD13, USP39, PDE6C, APOL4, LYN, TMEM187, DNAJC7, DHX40, CAMTA1, CLEC4A, IFIT5, P4HB, MGMT, UTP14A, EXOSC9, KCNAB1, IFT52, ADORA1, RPAP3, KAT14, BUB3, TLR4, EXO5, UBL3, ADNP2, METAP1, HNRNPLL, IMPA1, SGF29, ZNF570, ADAM17, RAD1, MOSPD2, HAUS8, GZF1, CRKL, EXOC5, CNIH1, PRDX6, PCNA, CARS2, FRAT2, STIP1, MAT2B, DSC2, MAN2B1, B3GALNT1, PGM3, CTSH, NACA2, IWS1, EXOC1, ATG13, BTBD1, SLC25A33, MAPK14, LMAN1, SRP14, GPX1, FAM170B, PRUNE1, PDSS2, GDAP1, IFIT3, MIS18A, VRK1, KNOP1, HPF1, WBP1L, TMEM164, DTD2, WARS1, RPRD1A, UROS, ATL3, PIP5K1A, HERPUD2, RBM3, DPH3, LETM1, MRPS10, CENPH, VPS45, TEX30, TMX3, TOMM40, SLC10A3, PNPO, ZNF304, PRIMPOL, CALU, IMMT, CLCC1, COMMD2, DTX4, KCNK6, FRG1, CRIPT, ALG8, CASP4, SLC25A53, SPRY1, GLYR1, LMAN2, EXOSC1, SPAST, FKBP2, ZNF394, CALR, ARHGAP30, TTC19, RPUSD4, GUCD1, BET1L, PDE6D, MB21D2, ECI1, NDUFAF4, SUCLG2, SNX11, C14orf119, RCC2, PECAM1, RNF113A, SPRING1, KIN, PCGF6, FPGT, ARMCX1, PEX11A, CGRRF1, VPS36, SIKE1, RNF41, KHK, CCDC85C, TMEM185B, CALM3, LGALS8, TSLIG1, LEPR, NDUFB4, RSRC1, IGSF22, PFDN2, ZNF155, GCNT1, ZBTB14, DYNLL2, ATG3, SCNM1, ZFYVE21, PMVK, CCDC126, DDX20, POMC, ENDOD1, RCC1, PAQR3, ZNF124, RFX5, PRKAR1A, MMACHC, SEMA4F, C18orf21, ZCCHC3, USP11, PTTG1IP, TRIM21, WDR82, CIAO2A, NDUFB11, ANKMY2, TBPL1, THAP1, ASB8, FBXL3, RRP7A, CROT, LCMT2, TMEM41B, UBAC2, ARL8B, HEATR3, UBE2I, ADAM10, C11orf58, PLAU, SZRD1, KMO, SCAMP1, GTF2H3, ZSCAN32, INTS12, ZNF35, TGFBI, ANKRD46, YIPF1, YWHAZ, GPANK1, MARCO, PNPT1, TTC8, VAMP3, DERA, CREG1, YRDC, AP5S1, GABPA, ECHDC1, HNRNPAB, PTRHD1, SLC67A2, SLC25A51, TZMP1, CLCN4, AMN1, KBTBD11, MTRES1, CHAC2, HMGB1, PLBD1, PDHB, TTC33, NSUN2, NSUN3, MFAP1, ABHD14B, AZI2, RMDN1, KCTD18, RPF2, HIGD2A, KLHDC2, SDHAF1, GTF2F1, CARD6, ATL2, STON1-GTF2A1L, SLC4A1AP, CPNE3, BORCS7, BTD, NAB2, RPP38, GCC1, SLC9D1, GRB2, PPP2R1A, LANCL2, IARS1, TMEM14C, RBMS1, SCFD1, TTC9C, CRH, ZSCAN16, GTF3C3, POLR2M, ELMO2, USP22, ANO5, AHSA1, RAB31, IFIT1, ACYP2, FLVCR2, POLR1B, TAF13, PACC1, TRAM1, AKAP5, RIOX2, RNF170, RAB32, RGS8, PPP1CB, SUGP1, INIP, S100A9, NKRF, AFG3L2, SHLD2, RING1, KDELR2, PRIM2, PTPRO, MRPL37, LNPK, TMEM216, PLSCR1, SLC30A9, FASTKD3, PLGRKT, KATNA1, SELENOM, RNGTT, RNASEL, HAPSTR1, BPNT2, RAB8A, ARL14EP, LRPAP1, SLC25A38, ZCRB1, MYO1A, DRAM1, EIF5, MLF2, SH3GLB1, OAS1, MMD, PRKAB1, RGS19, MAGOH, DCPH1, NLK, SPG21, RAB12, RIDA, MYNN, RFC4, MRPL44, KPNA6, NDC1, ZBTB11, CYTH4, MRPL30, ABCG1, MFSD1, PPP1R11, VAV1, GLTP, WSB2, MRPL2, SYAP1, POLD3, ARPP19, CSE1L, RXYLT1, TOX4, ZNF672, UBA6, C12orf43, ZNF670, DPEP2, HBP1, SUOX, GNPDA2, VIPAS39, ZSCAN21, COPA, PCK2, FASTKD1, WDR74, NALCN, FBXO38, TSEN15, CHIC2, EEF2KMT, RIMBP3C, YJU2, GALNT12, MOCS2, FCER1G, PLEK, DLD, PTPN1, HDAC8, PDCD6IP, PIP4K2A, FBXO8, SLC39A10, NR3C1, CMPK1, DPH6, STK39, YARS1, LAMTOR5, GLA, TAF9B, POLR3F, COX16, CCDC107, ZBED8, SGPP1, AMFR, NUP35, TPRKB, COQ6, EAPP, ZKSCAN4, SLC25A1, RBMXL1, PKIA, BCL10, CALCOCO1, ASB13, H2AZ1, MSN, RINT1, IVD, PPT1, SLX9, CGAS, UBE2L6, NT5C3A, SRSF7, TFEC, ABCB10, SEPTIN2, SCIMP, TRMT11, MAD1L1, RPL39, EGLN1, TSLIG2, TALDO1, SSRP1, ELMOD2, DMAC2, DOLK, ZNF583, ZNF112, SNX10, UBC, MEAF6, TARS2, AATF, DYNC1LI1, NT5C3B, AFG2B, NCBP2, GTF2E1, C17orf75, CLDND1, EFTUD2, HK3, TARS1, ATMIN, SERGEF, CACYBP, SLC35A1, ZNF181, MSR1, SPCS1, SENP5, TMEM209, CHCHD5, MFN1, FIP1L1, SLC6A12, PDIK1L, TAX1BP3, ISCA2, ESR1, ANO10, RBM22, RALB, SLC71A2, URGCP, TRIM22, METTL6, NOB1, MAFF, ATP6V1B2, RPE, MFF, PRKRA, PPP1R17, GLUL, TMEM267, RCAN1, C1orf53, CDC23, ZNF524, GDI1, MGAT1, NIPSNAP1, GPR108, TMEM179B, ARFGAP3, VCF1, CHRM3, NCKAP1L, PA2G4, TXNL4B, GOLT1B, CCDC50, GPD1L, GDE1, YBX1, MAZ, CSTA, STAU2, EXOC7, SS18, ZNF263, DEK, KBTBD7, QNG1, KCTD5, SMIM14, DNAJB9, C1orf50, TXNDC11, ZDHHC2, ECD, NAALADL1, MAGOHB, HOXB8, MLEC, PRMT6, CYB5R4, CHEK2, BLOC1S5, LMBRD1, CCM2, AP5M1, KBTBD4, ARL13B, EIF4G2, SHISA5, SOCS6, RAB20, ZNF627, GPD2, ZNF227, HACD1, CNDP2, ZDHHC4, HDHD5, SERTAD3, WDCP, WTAP, BAG4, ZNF185, VAT1, SNIP1, EHD1, TYW2, UBE2E1, DEGS1, MRFAP1L1, PMS2, WDR77, CCDC32, GPATCH3, SRSF8, TSEN34, IL10RB, DDX27, WDR3, EBNA1BP2, METTL1, SLC35A5, ZNF655, CDC26, PRELID1, OSBPL2, FAM3A, KIFBP, MTHFD2, PIGT, HOXB7, TBCCD1, SNRPD1, GYG1, OSGEPL1, AGA, TMX4, GBE1, HMGN2, SIRT5, UBA3, CCDC124, PARP9, IK, MBD2, PHLPP2, ATP1B1, C2orf42, DNPEP, ALKBH7, SETD7, PPP2R1B, KLF11, LYRM7, TMEM68, VPS11, THAP9, HSDL1, LRRC42, ANOS1, BANF1, CXorf38, TXN2, MSL3, CNPY2, ZNF45, DNAJB14, LAPTM4A, LGALS3BP, SH3BGR, DDO, ACBD5, CNOT11, ORC4, NDUFC2, CTSF, GK3, SAMTOR, PI4K2B, PIGX, TMEM184C, PDCD1LG2, UBE2M, DHODH, ZNRF2, MFSD8, VSIG4, ITFG1, TM2D2, GMFB, KLHL28, E2F6, PTGER3, ZNF684, USP1, NME2, USP3, TEFM, TFG, COX5A, CLEC7A, CNP, TAF10, PDHX, LGALS3, SIRT2, ZNF174, SNRPF, CCDC117, MPC1, PRELID3B, YTHDF2, PAIP2, TRIM5, LAMP2, PGLS, RTL8C, SCOC, ASF1A, PHYH, STX8, AVEN, LAP3, ALG14, ATP6V1A, MRPS34, MCCC1, SUDS3, PPP1R3D, MAN1A1, FICD, RPS9, SUMF1, THAP10, GON7, CHMP1B, MTAP, SPOCD1, PHPT1, SLC50A1, EMC1, TKT, RPS27L, TMEM243, RWDD1, FIGNL1, OSBPL11, DEDD, RNF14, SLU7, LACTB2, NAGA, OMA1, CLPB, RUFY1, PRPSAP2, CRCP, PDRG1, ECI2, ARPC5L, FAM199X, DNM1L, IRF8, DDX54, BNIP1, RILPL2, STIM1, METTL5, DLX3, POFUT1, ZSWIM7, MAX, ISCA1, SS18L2, RYK, PUM3, NEMP1, TBC1D4, PRMT9, TMPO, ZNF420, NBN, KLHL7, SGTA, TMEM53, NEK7, CENPN, UTP15, RNFT1, DR1, POLR3GL, NXT2, ARMCX5, UFSP2, QRSL1, SLC30A6, ZNF547, RIOX1, EIF2AK1, METTL2B, FXR2, ZNF548, SNUPN, SLC2A9, UBASH3B, ZFP91, SRD5A3, NUP133, RRAGA, VPS37A, SNAP23, COG2
Column: NIHMS1693697-supplement-4.xlsx-Gene_Module_15-AARS
Caption: and 40 negative correlations among 24 cell populations and 26 gene modules (Figure 5A; **Table S5**)

Genes (142): PHLPP1, EBLN2, GCLM, TTLL3, OAF, AGAP6, SEC31B, CCNL2, PRSS53, FAM193B, CHST5, PIGL, PCDHGB6, MYBPC3, ANKZF1, JMJD7-PLA2G4B, URB1, CENATAC, CPLANE1, CLK4, CNN1, NDST2, SIX5, AHDC1, CSAD, P2RY2, MAMDC4, PTBP2, PABPC1L, STRADA, TAF1C, CDC7, MTURN, PAK4, HSF4, ARGLU1, UBAP1L, MYO15B, TM7SF2, SEMA3B, CCDC57, ACAD11, NLGN2, DDX47, CDHR2, DMTF1, CENPT, TEPSIN, ARHGAP32, RSKR, ANKRD36, BMERB1, ABCC2, B3GNT6, PCDHB14, SPACA6, PPP1R12B, ANKRD36B, PCOLCE, AK1, CAPN10, QRICH2, WDR97, PITPNM1, SCNN1D, PROSER3, OTUD3, ATAD3B, CRYGS, MATR3, FAM229A, L3MBTL1, EPHX1, WBP1, HRH2, ACAP3, SSC5D, CLK1, LY6G5B, TTC34, MSS51, TTC14, WDR27, ADGRL1, RSRP1, VAMP1, DYRK1B, MAPK8IP3, C6orf163, MSH5, CNOT12, SPATA45, PLA2G4F, S1PR3, LENG8, IGF1R, MED25, EIF4A1, LUC7L, FGFBP1, SPICE1, CEP295NL, DDX39B, SH2B1, SGSM2, CPT1B, KLHL17, TMCO6, TRPV6, APPL2, PCDHGA6, CDK11A, NOL12, ANKS3, IRF9, CIMAP1B, ANKRD36C, WDTC1, GGT7, SNORC, DNHD1, CYP4F3, KRTCAP2, TCP11L2, CACNB1, LOC400499, TMEM201, ERVK3-1, STK36, SENP3, NDUFA7, PKD1, CCNL1, MYO10, RBM4, MZF1, GPR143, POFUT2, ABCC5, ADHFE1, MICALL2, SUGP2
Column: NIHMS1693697-supplement-4.xlsx-Gene_Module_16-AARSD1
Caption: and 40 negative correlations among 24 cell populations and 26 gene modules (Figure 5A; **Table S5**)

Genes (395): CUL9, MUSTN1, FCHSD1, TCIRG1, SLC17A9, BCL2L2-PABPN1, AKAP17A, UBE2V1, RPP21, F5, KCNE1, UPF1, CCDC120, BRICD5, SCART1, CLDN15, SAXO1, NPHP4, ATG4D, CEP131, CLK2, MOGAT1, AMDHD2, AGRN, LMAN1L, ARMCX4, ZNF846, ADGRB1, BAHCC1, TGM1, CAPN3, TUBGCP6, NR2C1, ZMAT1, PIGG, TEX29, EME2, MAN2A2, PLK3, PLEKHG2, SSH3, COL1A1, MYBBP1A, IKBKB, AGAP4, TRAK1, NDUFV2, ADAT2, UVSSA, LTB4R2, TGFB3, TAGLN, PAXBP1, WBP2NL, GDPD3, MIB2, ZNF23, POLN, ZNF335, FLYWCH1, SUMO4, HYPK, HEMK1, CDK10, DNASE1L2, SPATA32, KIFC2, GPS2, NFKBIZ, MST1, TBC1D8, B3GNT8, ME3, CAPNS2, PRDM6, LTBP2, PHF1, RASL10A, METTL17, SLC29A2, IL20RB, ULK1, ABCA3, LGALS4, GGA1, CRIP1, RBM14, UBXN11, VCPKMT, ADCK5, CCDC154, ZNF414, ITGB1BP2, MRPL38, IFFO1, TMEM234, CHRNA10, RBM5, CUL7, TNPO2, PLA2G6, SNURF, PHLDB1, GRIK4, SLC26A6, PPP1R12C, TRAPPC14, TMEM120B, CLCN7, PIDD1, TNK2, TNFAIP2, GNRH1, RDH5, GTF2H4, STIMATE-MUSTN1, TRPM2, NRBP2, PCP2, MRI1, SLC36A1, BCL6, PIEZO1, FHIP1B, STARD9, ZNF276, PRSS16, UAP1L1, VMP1, DXO, TMEM79, LRCH4, TG, CREBZF, ARFGAP1, FN1, SMTN, ZNF692, TAS2R14, CHKB, INTS1, POLR2J3, LPAR2, DNM1, TRIM66, RAD52, TP53I13, DMAP1, GLI4, ACKR2, CRTC1, MAPKBP1, ZNF862, CLUH, SPNS1, TRMT1, PGS1, NPEPL1, PNISR, PIK3R2, TEX22, MYH3, D2HGDH, DUSP28, ENOSF1, MRPL53, IL11RA, HSPA6, CCHCR1, SIRT7, SCRIB, OSGIN1, RNPC3, OGFOD2, GHRL, ARAP3, PATL2, NEURL4, ACBD4, ADM5, TNXB, AIFM3, CHMP4A, FAM186B, HAUS7, SH3BP2, PNKP, LCAT, TMEM74B, RELL2, RECQL5, CLCNKA, YJEFN3, SLC22A14, RUFY2, RNASEK, RGL2, ITIH4, TOP3B, CEP95, TAS2R31, HGS, CPSF1, PMS2, PRH1, YJU2B, NOXRED1, CTDSP1, ANKAR, MIA, CYP2D7, ALKBH6, PAPLN, SFI1, MUS81, ATG16L2, MTG1, OPLAH, LASP1NB, CDRT4, FHOD1, LRIG2, CORO6, DPH1, ARL6IP4, STK11IP, U2AF1L4, ANAPC2, ADGRF4, BACC1, PCDHGC3, TIGD1, SNRNP70, MAN2C1, POLG2, C20orf204, MAMLD1, GIGYF1, FZR1, TRPV1, TMC8, NPIPB4, JMJD7, DPH7, KLC2, BRF1, OR13A1, RTEL1, MYL5, PCDHGB2, CDAN1, NDOR1, ATP13A1, NSUN7, APBB3, HTD2, MC1R, ANKHD1, PABPN1, GOLGA8B, FN3K, PHYKPL, CDK3, DCAF15, MRNIP, TYK2, ANKRD20A1, TRAPPC5, FADS3, TMEM240, NPIPA1, TAS2R3, GUCA1B, SLC60A2, SEMA4B, EGLN2, AKR7A3, BBS9, PGGHG, NCAM2, MPP3, SLC16A13, ZNF251, SLC11A1, PYGM, SDR39U1, LRRC14, SKIC2, SLC25A45, AP1G2, HAL, HINFP, SCAF1, TAFA2, MROH1, DNAAF10, GPR75, E4F1, NOTCH2NLA, ATXN7L2, USP53, RDH16, ERMN, BTBD19, TRMU, ZSWIM8, EPN1, SLC25A34, LMBR1L, CRYZL1, C1QTNF6, TPH1, METTL22, ABCC10, ZSWIM4, MMS19, UHRF2, CYP1B1, LIN37, FNBP4, EDC4, HCN3, FSD1L, TAS2R30, NFKBID, KLC1, CTC1, PAQR6, EML3, MRTFA, GPHRB, NLRP1, C1orf159, CLASRP, UNKL, SGSM3, IDUA, AP5Z1, OR52K1, HDAC10, AKAP8L, GRM2, HDAC4, ANKRD13D, FOXK1, DENND4B, POU5F2, SNAPC4, TFCP2L1, ARHGAP27, TTC32, RDH13, SDC2, FASN, KMT5C, SLC25A29, TAS2R20, LBHD1, RTTN, DYNLT2, IFI30, ITGA10, ZNF785, CARF, SPDYA, ENGASE, RHOT2, SUSD2, CCDC14, MS4A4E, CCDC142, CBLB, ZNF559-ZNF177, PPP1R3E, RPL36A, LTO1, ARHGEF12, ANO8, NARF, SEC16B, KNTC1, AMT, ZNF587, NOXA1, RCN3, SPRY2, PAN2, MAPK12, ADCY4, SNX15, ZNF410, LAT, ARRDC5, N4BP2L2, USP21
Column: NIHMS1693697-supplement-4.xlsx-Gene_Module_17-A1BG
Caption: and 40 negative correlations among 24 cell populations and 26 gene modules (Figure 5A; **Table S5**)

Genes (635): PECR, EHD4, TMEM150B, TIMM29, TSPAN3, FAM177A1, CCNDBP1, GDPGP1, MAEA, SMYD2, BTBD6, CD320, APOL2, GYPC, GSTCD, YWHAQ, MAPKAPK3, CSTF2, LSP1, ANAPC5, AQP3, ZNF787, USF1, ZBTB47, ST3GAL2, ACOT2, B3GALT6, TCF25, GSTK1, PMPCA, TLE5, UROD, PSMG3, HDAC3, TBL3, CDC42EP4, MEPCE, NOSIP, GEMIN4, ALDH2, PNPLA6, VOPP1, H4C3, C8orf33, PAFAH1B3, WDR25, RPA3, ABHD17A, ABCG2, COMMD8, MRPL36, PILRA, FAM131A, KHNYN, C19orf25, MRPL34, GLT8D1, DGAT2, POLR2I, PIGH, PDE6B, TUBG1, LYSMD2, ARF5, TMEM106C, MCL1, CHMP1A, THOP1, TSPO, PSMD11, SPIRE2, COMMD7, BCAT2, VPS16, YIF1B, ZFAND2B, ZNF200, ZSWIM3, RAB5IF, NDUFS2, ADRM1, COMTD1, MCM3, TUBB2A, RTN2, SURF4, MOB3C, IKBKG, PCOLCE2, RANGAP1, MTMR14, UBE2L3, MVB12A, AURKA, CD300C, TXLNA, SPRYD3, PGAM1, NUP107, PDCD2L, SLC38A10, CCDC159, ICMT, RBBP9, C1orf52, TAGLN2, SMIM13, ELP6, CRELD2, TMEM250, ZNRD2, CPNE9, ELAC2, ACO2, PFN1, COMMD3, PRADC1, LYPLA2, NUBP1, ANXA1, TMEM102, PPIE, PIH1D1, XKR7, PLAUR, PPP4C, THAP11, FLII, CFL1, FLAD1, EOLA2, THEMIS2, PYM1, GSS, NDUFA11, CACNB3, ASB6, STK40, ACTR5, TADA3, EI24, TMEM208, GBA1, TUBA1C, PTGES2, NDUFA12, REX1BD, RPUSD3, RETREG2, CIB1, MGAT2, RNPEP, BLOC1S4, CHID1, SRP19, AUP1, ACOT8, ST6GALNAC4, CARS1, HSD3B7, FBXO21, SEC22A, NOP9, ACTR1B, SLC35A4, GNB2, TMEM11, ARL6, SIVA1, SLC66A3, DENND5A, TPM4, IFT20, ULBP3, PPM1N, IFT43, BPHL, ACSL5, RHBDD2, NELFB, LY6E, GLTPD2, SLC75A1, KAT8, HRAS, MCRIP1, SLC61A1, SLC31A2, BAD, LRRC20, FKBP9, AGTRAP, PEX11B, TAPBPL, ARHGDIB, DNAJB6, IL17RC, AVPI1, KATNB1, TIPE2, MRPS17, EFHD2, EOLA1, RUSF1, VPS28, DAXX, ARMC6, PSMB10, TIMCC, KAZALD1, CFAP20, NIT1, CD47, PLIN3, HCFC2, MICU1, CASP7, B9D2, GLCE, DHRS12, MON1A, BLCAP, FHL1, ETFB, EFNB1, BZW2, HIGD1A, CDK5, DUT, DHX30, TAF9, C1orf122, HDGF, GHDC, LRRC47, DESI2, PDLIM2, SAE1, BOLA3, DSN1, AKR7A2, DOK2, GTF3C5, PPP1R14B, NOP10, MCM5, C5AR2, AP2M1, SPATA2L, RAB29, KXD1, DOLPP1, TUBA1B, FKBPL, TMEM242, PPME1, CZIB, CLDN23, MRPL54, QSOX1, THEM6, CYB561D2, ITGB5, NSMCE3, ASL, ICAM2, GUK1, PCID2, RXRA, G6PC3, INTS9, TXN, COX20, PEX5, NSUN5, PIP4K2C, UBE2Z, INTS5, E2F4, FBXW5, ARL6IP6, RFC2, SYP, HMCES, SCAND1, MTLN, ZDHHC6, MYCBP, CAPNS1, CCDC137, FAM204A, HAUS1, SEPTIN8, GPA33, TMEM9, RSU1, NDUFA9, PAF1, CD52, HS1BP3, NR2C2AP, BABAM1, C5orf15, RCN2, CD40, ETHE1, EMP3, TMEM129, LPXN, MRPS12, ERI3, RPS19BP1, TRIP6, BCL7C, ASPHD2, SEC24C, MECR, SRSF2, CREB3, PLA2G4A, CKS1B, CENPW, ZBTB22, B4GALT7, ABHD15, MRPL12, METTL26, UBE3C, C1GALT1C1, FCGRT, TAF6L, POMGNT2, C17orf58, NOCT, RHOT1, TIMM21, BOP1, KPTN, MVP, GABARAPL1, CHCHD6, JPT1, UBAC1, COPG1, MTA2, BORCS6, ANTKMT, GNA15, COQ9, H2AJ, TOLLIP, SELENOW, MYG1, PET100, STAT6, STK11, RAE1, CWF19L1, CYBA, METTL2A, FAM50B, BST1, TFB2M, C19orf12, POLD2, PNP, RNF139, FBXL15, MBD3, SIGLEC11, TGIF1, EEF1E1, COG4, ACO1, ZNHIT1, BDH2, TIMM10, TANGO2, NUDT18, ZNF233, GPN3, CCDC167, TM2D1, NTHL1, SDHAF3, ARHGEF10L, PDZD11, THAP3, PLEKHJ1, GSTP1, ZNF784, ANKRD39, SNX20, SEPHS1, ECSIT, MUL1, ING4, NPRL2, ATP5MC1, NFKBIB, AKR1A1, JOSD2, DUSP23, WDR13, TBC1D10C, RASSF5, DUS3L, TMEM14A, ARFGAP2, TRIT1, ADAP1, ELK1, VRK2, POP5, THOC6, FEN1, NTMT1, GMPPB, CTSL, SNAPC2, ERCC8, PARP3, PTPA, NAT1, MFSD11, PSMB2, ACAA2, MID1IP1, PSME2, CHST14, TRNAU1AP, C12orf60, MRPL52, LILRA5, PUSL1, GFUS, RTN4, LSM7, SLC25A12, RIC8A, ZNF668, GIPC1, PVR, STING1, C1RL, PANK4, VASP, BCAR3, NCAPH2, TRIM68, RHOA, MFN2, LONP1, SAAL1, MPG, PEF1, FERMT3, FABP4, RNF4, TACO1, C8orf76, NRBP1, TAB1, GLB1, NUDT1, PFKL, MRPS28, MIF, IMP4, SLC25A20, GEMIN2, WDR83, PRDX5, HCK, TYSND1, KPNA2, WDR45B, TST, PIAS4, CLPP, HLA-E, SAP30BP, TMEM183A, POP7, TIGD5, COPS5, ULBP2, SCCPDH, PPP5C, NOP56, SBDS, SRSF6, B3GAT3, VPS4A, DOHH, RGCC, DDX41, PYGB, KLHL18, STOML1, ABHD6, DYNLT1, ANXA4, DPP7, NDUFV1, UCHL3, UQCC2, CYB561A3, NUTF2, SNRNP25, PSMA2, MRPS18A, RABAC1, NAXE, UBAP1, TSFM, ARL8A, APRT, MTX1, TOMM40L, FBXO6, RCE1, C1orf35, SLC27A3, ILK, HCAR2, QPRT, GCHFR, RABIF, CD58, DBNL, FIBP, TMC6, SELPLG, TRAPPC6A, CAPN1, ELOF1, PPP4R1, OLR1, RUVBL2, CRLS1, GALE, CCDC127, ECE2, GALNS, GALK1, SIRAL1, PHF23, CRK, CRELD1, TRMT61A, FAM174A, ABT1, CD83, SNX9, CUTC, ACTG1, AMD1, ACVRL1, CNPPD1, PDCD5, CDIPT, OXLD1, FLYWCH2, TPD52L2, SLC25A11, SLC15A4, RIPK3, HAVCR2, FBXL14, XTBD1, SPR, DNAJC5, RPP25L, NME3, ZNF428, RHOD, GALNT6, ZFYVE27, DGCR6L, SRGN, PKN1, CMSS1, POLR1G, RNASET2, NT5C, THBD, SAC3D1, TMEM42, RPUSD1, TSR2, FKBP8, ARL2, CNOT9, TCTA, TRIM26, GPAA1, FAM53C, RNASEH2A, PRDX4, MOB2, TMCO4, NDUFAF3, SERPINI1, VPS33A, DPCD, CCND3, ARPC1B, ITPA, SNAPC1, DHDDS, PSMD9, NFKBIA, TMEM222, TTC5, PGM1, IRF3, RENBP, ADCK2, COTL1, CSRP1, PSMD2, STRN3, PSMD3, NUBP2, XBP1, AIF1, GFM2, CRADD, CD99L2, MAFK, LRRC40, FAM76A, ZNF222, VPS25
Column: NIHMS1693697-supplement-4.xlsx-Gene_Module_18-ABCD3
Caption: and 40 negative correlations among 24 cell populations and 26 gene modules (Figure 5A; **Table S5**)

Genes (523): EXOC8, KCMF1, DDX28, UPRT, ANAPC13, USP38, SDAD1, DDX3X, RPL5, SSR4, GPRASP2, KPNB1, ORMDL1, DCSTAMP, CACUL1, TOR1AIP2, KTN1, UFL1, LRPPRC, BRAP, CTSS, JAML, PMPCB, DBT, NEK4, GTF2H1, PTBP3, SRFBP1, ENOX2, TM6SF1, SMARCAD1, CREBL2, RPL10A, PLIN2, CEP20, ZNF260, STX6, TCAIM, MRPS9, EIF4B, BCL2A1, TBC1D31, NKAPD1, UBE4A, THAP5, DDX52, DCUN1D1, SESN1, CEP57, SLC8A1, APPBP2, ZW10, GPX4, PIP4K2B, OLA1, TNPO1, MTIF2, KYAT3, RPL18A, DCUN1D4, RPS16, DNAJC21, CMTM2, LSM8, FAM20B, ITCH, ALDH9A1, PPIL4, CCNY, EIF1AX, SLC46A3, HOMER1, VPS54, MCFD2, PGM2, CUL5, RAD51C, UBE2G1, NSF, LITAF, GGTA1, DHRS3, CDC40, MRPL45, ZNF816, CCPG1, GALC, ESD, EIF2S3, RPS27, WASHC4, NSA2, ZNF790, TRMT5, PGD, NBR1, SNX5, APLP2, RPS10, ZZZ3, ERGIC2, LMO2, CAMLG, RBM12, NFYB, TRAPPC8, NUCKS1, HEXB, SEC22B, BFAR, RACK1, PCCB, RPS24, CDC27, RPL22L1, EIF3E, AFG1L, AQR, RPS8, RPL18, C9orf85, GID8, DRAM2, LPCAT2, API5, ATG4C, TSTD2, BLTP3B, ZNF24, GIMAP2, PEX1, TIGD6, TMEM18, RPL32, DHFR2, USP25, ATXN7L3B, M1AP, LMBRD2, STYX, CIBAR1, CSNK1G3, ZBTB44, HAUS4, C6orf120, RPL15, RPL6, TMEM254, LDAF1, SYK, RALBP1, TOP1MT, HIPK3, METTL23, SPARC, CYP2U1, INAFM2, LEMD3, ZYG11B, HEPACAM, TBC1D9, RPS2, NAP1L1, SFR1, EIF3G, RPL12, LIAS, EPS15, FXR1, EPRS1, PTMA, RPL4, MAPKAP1, DNAJC5B, KLHL8, WDFY1, CCNB1IP1, CBX1, OR1L8, CUL4B, GALNT1, CPED1, ZBED11, BCLAF1, DDRGK1, EIF4A2, ERBIN, STAG2, CLEC1A, RNF20, PPP2R5A, ZNF562, ASB7, ORC3, IGSF6, IL18, ELP3, CEPT1, RPL13A, GSPT2, TOMM20, SRSF9, SMIM20, RPS23, APEX1, SYS1, ZFR, NUBPL, EEF2, TAF1A, USO1, CCDC71L, RPS25, RNF6, PIK3CG, TBXAS1, CDC5L, TMEM192, CRTAM, BACE1, TLK2, TGS1, ZRANB1, HELQ, CRYL1, MS4A7, RPS27A, CERS2, SIAH1, GNB4, RMP64, GPBP1L1, IBTK, ZNF16, SYF2, AGRP, NDRG3, RPS17, RPL23A, RPL30, NONO, ZNF277, RPS6, SLC39A11, IL1A, INTS8, TEX14, OSBPL9, COIL, RBP7, PRKAR1B, MR1, CLCN3, RPL11, PGGT1B, MTHFD1, TK2, ACOX1, WDR36, TMED2, EIF3H, GABARAP, ACSBG2, IPO7, RRAGD, LYSET, STX18, NSMAF, CPE, TRIM23, ACSL4, COQ3, EXOC6, NMD3, CASD1, HINT3, PHF6, ZNF22, MINDY3, KLHL15, PARN, UBE2E2, EVI2A, AP3S1, RPL37, SPTY2D1, PPIP5K2, CARNMT1, THG1L, RO60, FAM91A1, MOSPD1, FERRY3, HDAC2, RPL13, NDFIP1, TGM2, ZHX1, G3BP1, THAP12, ITPRID2, MAN2A1, TWSG1, BMI1, PSMD5, CKLF, ACBD3, CAPRIN1, RPS4X, TUSC1, GPR137B, FAM234B, RPL27, HSDL2, PPP6R3, LETMD1, CRBN, CCDC59, SYNJ2BP, ZNF12, PIK3C3, BTK, APPL1, RABEP1, ZNF28, PCMTD1, GPNMB, URI1, NKAP, SQOR, TRAF3IP2, EIF3C, FBXO25, WAPL, PTX3, RAB21, RPS28, TIMM9, TMEM33, FDXACB1, ZRANB3, LOXL3, PRPF40A, RPL7A, SLC7A7, POLR1E, SMARCA5, NOP53, STT3B, CPT2, UTP14C, FBXO28, EIF3M, NRIP1, RDX, PINK1, TM9SF3, POLR1D, TEX10, ETNK1, ZNF146, SLC25A40, NPM1, FAM120AOS, BRI3, BBS10, MARCHF7, STK3, TXNRD1, TPP2, RTN4IP1, SP3, PTPN9, NCBP1, CDV3, RPL10, RPL23, MED17, EIF3F, PPM1K, HSP90AB1, RPLP1, RAB2A, PPAT, KIAA1143, PI4K2A, OSBPL1A, DENR, MIMS2, EMC2, RASA2, POT1, ZNF597, ARHGAP19, ALAS1, RIMOC1, ILRUN, LRIF1, PPID, CHURC1, EPM2A, LTV1, RBMX, RPL3, DYRK4, RPLP2, GOLM2, PLAA, CNOT7, RPL19, RSL1D1, AKAP7, F8, BTF3, RPL36AL, EIF3L, CCNG1, NDUFAF8, SERBP1, DARS2, NUP58, GPBP1, GNPDA1, USP8, DIS3, ERO1A, TXNDC16, WASHC5, PTPRA, C12orf76, RSL24D1, UBIAD1, PPIG, GMCL1, EFR3A, NSMCE2, RLIM, CUL2, KRCC1, DCAF6, EIF2A, TPT1, EIF2D, AP3M1, EIF3D, NRAS, ZFAND1, FOXJ3, SRBD1, ZNF365, DNASE2B, SCYL2, SCPEP1, THUMPD3, SLITRK4, CWC27, DCTN4, ZNF561, RPL38, IGBP1, TMEM38B, COPS2, TOPORS, ATF2, BACH1, MRPS30, CENPV, TRMT1L, UBXN1, AIFM1, DPH5, PJA2, EIF2S3B, XPA, CHM, SND1, GMEB1, PLPBP, TMEM218, GINM1, RPL27A, TMEM60, USF2, IMPDH2, PHACTR2, RPS11, FAM168B, RTCA, METTL14, ING3, DNAJC25, C3orf38, RPS3, PSEN1, KLHL9, ADTRP, ALKBH8, MORC3, SLC35F5, CCSAP, BRD7, UHMK1, GTF2H2C, NCEH1, RPL14, SERP1, MAN1C1, UBE3A, RPS15A, RPL26, VDAC2, SPAG7, ADGRE3, CEACAM8, GIN1, ZNF518B, ACOT13, ARHGEF6, BCL2L13, MTDH, UBQLN1, HTATSF1, CTSO
Column: NIHMS1693697-supplement-4.xlsx-Gene_Module_19-ABCB7
Caption: and 40 negative correlations among 24 cell populations and 26 gene modules (Figure 5A; **Table S5**)

Genes (418): TSPAN18, ST8SIA6, RHOF, THEMIS, RAB37, COLGALT2, FASLG, CCL19, CXCL10, CD3D, PLEKHO1, LRRN3, SLAMF6, OLFM2, CAMK4, CD247, TRAF1, TGFBR3, ITPRIPL1, GZMH, FRMPD3, TTN, LCK, ABCD2, ERN1, EIF4E3, TRABD2A, LZTS1, PRR5, UBD, SH2D1A, TIFAB, ADAM19, TCF7, SIGIRR, KLRB1, PRF1, S1PR1, GZMM, PMAIP1, SLAIN1, SLC38A5, SYNM, RLN1, NFATC2, IFNG, RHEX, MEX3C, TNFSF14, CLNK, CRMP1, DNASE1L3, FUT8, STMN3, MAPK11, TNFSF8, STK17A, APOBEC3G, CD19, GPSM1, RASSF2, FSCN1, IL18RAP, FBLN7, RGMA, ARL4C, SLC43A1, HAPLN3, SAMD3, C10orf105, KLRC4, SLA2, TOX2, WNT10A, SYNGR3, KCNA2, GIMAP7, TESC, DPP4, IL12RB2, PTGDR, NSG1, GNLY, CD70, CLEC4C, TRAF3, LBH, CSF2, LY9, LAG3, SOD2, IL2RB, NFKB2, LTA, LAX1, PARP8, TMEM176B, PTPN4, TMEM176A, IL9R, RAB15, RGL4, FOXP3, XCL2, SH2D2A, CHN2, ACSL6, LEF1, CXCR4, ZC3H12D, RHOH, TRAF5, ITGA1, ELAVL4, P2RY8, CD8B, PPP1R16B, GPR183, CLSTN3, PSTPIP1, LAMP3, BCL2, PLXNC1, UBASH3A, GPR132, CD200R1, CD27, CCR4, GPR18, SH2D1B, CHPF, ITM2C, ZAP70, SLAMF1, CLEC2D, TIGIT, PLXDC1, TRAF3IP3, ZNF683, PPP2R2B, CNR2, CCDC141, MARCKSL1, ESM1, GFI1, FUT7, ZEB1, B3GAT1, CD3G, STAT4, F2R, NCAM1, PIM2, XCR1, RAB33A, SLC38A1, MEIS3, RIMS3, HAAO, RASGRP1, HS3ST3B1, APOBEC3D, RYR2, FLT3, ADAM8, LIMD2, TUBA4A, MATK, SLAMF7, SLC39A8, GZMB, CARD11, TMEM200A, IFITM1, GNG2, TAP1, PBX4, AFF3, PARM1, ANKRD33B, BATF, INPP4B, CSGALNACT1, CXCL11, AOC1, CPNE7, IL4I1, OXNAD1, TOX, ANTXR2, ELOVL6, KIR2DL4, GPR25, GRAP, CD79B, MYO7A, KLRK1, MARCKS, ST8SIA4, SPNS3, RELB, NCR3, CARMIL2, HLA-DOB, MEOX1, SLC9A9, KIR3DL2, CD28, ADGRG5, CCR2, PMCH, CLEC10A, RFLNB, SERPINB9, CCR7, CDC42SE2, TMEM156, TRERF1, FBXL16, PROB1, PLEKHF1, CD8A, KIF21B, IL32, ETS1, EBI3, MS4A1, BIRC3, ISG20, TNIP3, IL2, KIF5C, JAKMIP1, SIT1, EOMES, CD40LG, EEF1A2, FBXO2, FCRL3, MCF2L2, RGS16, CORO1A, ENPP1, ITM2A, GIMAP5, TMIGD2, DUSP2, IL21R, CD160, TNFSF11, PDCD1, CCR8, DAPK2, CIB2, SIDT1, RASAL3, MAF, ARHGAP45, GPR35, SIRPG, NKG7, TSPAN5, IDO1, TBX21, DPF3, KLHL5, ZBTB32, GZMK, PLCXD2, GCSAM, SLC4A10, CTLA4, ZNF831, CXCR3, CCR5, L1CAM, ELOVL4, IL23R, CYP4F22, AGMAT, IKZF3, SELL, SEPTIN1, CDK6, VCAM1, BCL11B, FCMR, KIF5A, SCML4, RASGRF2, CD5, TNFSF4, S100B, CCR6, SLC5A5, SEC14L2, TMEM204, SLC35F2, CD3E, JAK3, PYHIN1, IL12B, HOPX, TNFRSF25, CST7, P2RY10, CXCR6, GBP5, NAP1L3, NUGGC, P2RY14, CD6, DUSP4, TSEN54, PLCG1, CXCL9, STK26, GADD45G, SEMA7A, SFXN1, CD7, C1orf54, KLRC3, PRDM1, GCH1, BACH2, NAP1L2, MREG, CCL4, CCND2, BTLA, NLRC5, CDK5R1, CD48, ADARB1, CD226, TNFRSF18, OCIAD2, ATP8B2, NKD1, EMB, GPR68, KRT86, MYBL1, TNFRSF4, TNFRSF9, SLFN12L, CD244, GPR174, KLRD1, ATP1A3, PTPN7, GZMA, CD300LB, VSIG1, GPR15, NLRC3, XCL1, GALM, ADA, ANXA6, IL18R1, IRF4, C1S, CRYBG2, SCN3A, LILRB4, TLR10, TRIB2, GGT5, PLAAT4, MSC, CD96, RAB39B, PTGDS, TCAF2, GPR19, TAGAP, ABTB3, CD79A, PRKCQ, FAM117A, CHST10, GDF11, TESPA1, RGS9, CCL5, CACNA1I, MCAM, CD2, STAMBPL1, LTB, RCAN2, AGFG2, ITK, DUSP5, TRAT1, NCR1, GPR171, C4orf50, FYN, LRRC2, GRAP2, CEP85L, ASB2, TNFAIP6, RGS1, CDCA7, B3GALT2, SPOCK2, EPHA1, ACAP1, SLCO5A1, APOBEC3H, CLEC9A, PDE4D, ZBED2, TLR3
Column: NIHMS1693697-supplement-4.xlsx-Gene_Module_20-ABCB1
Caption: and 40 negative correlations among 24 cell populations and 26 gene modules (Figure 5A; **Table S5**)

Genes (711): ERGIC1, COG3, BNC2, NECTIN1, TMEM63B, NELFA, SEC14L6, ZNF358, SRC, IBA57, PATZ1, BORCS8, PDPK1, TRDMT1, IL18BP, KLK1, DRICH1, ZNF296, MAVS, GAB3, ERICH1, ABHD4, SWAP70, TMEM81, RPAP2, ZSCAN30, ARHGAP20, ARID5B, NHSL2, GOLGA8K, ZDHHC8, TCHP, BCL2L11, KLF4, ATP9B, WRN, MYADM, SLC4A5, FBXO41, ZNF814, ZNF717, NEK1, SPTLC2, ZBTB4, LRTM3, SERINC2, NCKAP5L, WDR59, NHS, MYO1E, FOXM1, STPG4, TCEANC2, DAG1, TRHDE, MTARC1, TRIOBP, CCDC18, SLCO4C1, DUSP18, ALK, INVS, AP2A1, DNASE2, RESF1, ZNF700, AJM1, TM4SF19, KLF8, ZNF749, ZNF483, PCDHGB7, PARP15, FMNL2, DHCR7, TMEM260, PNPLA7, ERVFRD-1, EYA3, EPHB6, SLCO3A1, EXOG, LUC7L2, RSRC2, RNASE1, RGP1, DGKG, ABCC3, CCDC93, KIAA0586, DCLK2, HAGHL, GRIN2D, INF2, CTAGE8, KASH5, ZSCAN22, CCDC116, NFYC, TTF2, CNTROB, ZNF860, MAP2K3, ZFP92, LCLAT1, S100PBP, SLC6A16, SYN1, ZNF546, NAA35, YY1AP1, VMAC, ZC2HC1A, PPHLN1, ZNF707, CHST11, ACOT11, KLHL29, ENTPD1, TUBGCP5, TPCN2, SMARCD1, ZDHHC21, TLE3, ZNF513, PCDHGA11, FADS1, TTLL11, TSGA10IP, GMPR, COL25A1, TMEM43, ITGAX, HMGCR, DCAF16, PROCA1, PHF20L1, ZNF93, DNMT3B, GSDME, PER2, GGA3, TCERG1, CENPC, PGC, PTGS1, PARP11, SCARB1, HSD17B3, IL37, ADGRE2, EIF4G1, CCDC15, PDP2, MS4A14, EPDR1, RNASE4, XAF1, TOR2A, BRD1, PHAF1, MMS22L, FADS2, ZNF521, KCTD3, SLC25A13, CD209, UBE2H, NID1, SOX13, MTA3, VENTX, YAF2, SFSWAP, GRAMD4, ADAMTS2, LGMN, ATP13A3, PHF7, MAPKAPK5, PAQR8, ZNF572, ZNF84, AGAP3, DOCK3, GAR1, DLG4, ANXA9, ZNF629, USP40, ZKSCAN2, USP13, SLC26A11, SCAMP4, CIMIP7, ZNF519, MAPRE3, EQTN, RUFY3, EDRF1, ZNF316, CYTH2, ATAT1, TLCD3B, MCF2, PARP6, THUMPD2, KIAA0319L, PLCB2, TNFRSF14, ATR, BCAS3, ZNF404, TCAF1, ZNF423, TRANK1, PLCB3, GNG7, RAPSN, AGAP5, BLTP3A, HSF2BP, ZBTB10, MYBPC2, LMF1, PAG1, HEYL, NOL4L, XYLB, RANBP17, TMEM63A, SMURF2, VCL, ANO7, AGPAT4, RTN4R, CCDC62, PLXNA2, CIT, ZNF736, SLC20A1, CD109, GLI1, LOC102724250, KIF3C, IL2RG, MAP1S, NR6A1, CD99, CXXC1, RIC1, C19orf84, SLC40A1, PWWP2A, ABLIM3, SLC2A11, ZNF791, RBM15, KIF16B, REEP4, RBM6, PKD1L1, ZBTB39, FOXD4, GASK1A, EEPD1, CCAR1, OR5B21, ERAP1, HOMER3, OR52K2, PRPF38A, R3HCC1L, DKK2, UBTD2, YEATS2, ZNF114, CHD7, CRAT, PNPLA3, NIM1K, N4BP1, KSR1, ZFP62, STARD5, KLK13, CCDC61, YIPF7, TBC1D12, SLC10A7, GCN1, ENTPD4, FANCC, PGAP2, WDR81, IRGQ, PIK3C2B, ZNF850, SGK1, SPTSSA, PCDHGB5, TRPV4, KCNJ5, ANGEL1, CYP2S1, FAM180B, NUMA1, B3GNT5, COLQ, ZNF69, LRRC37A2, KMT5A, ATM, SFXN3, TBC1D13, TMEM143, TTC21B, WDR62, CCL18, ATP11B, ZNF75A, TAF6, MYOM1, DCUN1D2, ALPK3, ALG13, TMED7-TICAM2, GFOD1, FANCE, ADA2, SLC45A4, LDB1, SERPING1, TMEM39B, HES2, DOCK7, HSPH1, NCAPD3, SRPX, CASTOR2, GEN1, C11orf98, DDX5, ZNFX1, AGO2, SGSH, SLC4A9, EPM2AIP1, HEXD, CHTOP, LOC102723996, MCPH1, TAMM41, KIAA1958, P2RY4, PLEKHM1, VWF, CARD14, POLH, FBXW8, MIER2, IGF2BP2, WDR5, SLC7A9, ACVR2A, SLC26A2, GMDS, ASIP, PROX1, MEN1, FBXL18, SLC35E2B, TAF1L, LPCAT4, CAVIN4, RUMY4, ACCS, DIS3L2, TCF3, IPO13, EIF4G3, FCHO2, GAD1, HNRNPA1L2, HMGA1, PCDHGA10, IQSEC3, PLCD3, UNC13D, IGSF21, CTAGE4, UPF3A, LRRC70, PRKCE, EWSR1, MAB21L3, PRELID3A, TEN1, MARK3, DPY19L3, CLTCL1, ANXA11, CSF1, LRP3, MVK, ZBTB49, PAAF1, PLOD3, ZNF221, SRSF11, ATG2A, CNNM3, OLFML2B, SLC24A1, HMGCS1, ABCC11, STXBP5, CEMIP2, SQLE, GIT1, YTHDC2, CFAP97D1, NRGN, ZSWIM9, PLXNA1, VPS52, RNASE6, ANP32E, SIGLEC16, LENG9, SPATC1, ZNF578, SEZ6L2, HIC2, PRORP, SCLT1, ZMYM6, MPV17, SNX19, PARVG, CDC42EP3, FGF7, SOCS7, RASGRP4, KIAA1328, SHROOM4, PTPDC1, TMIGD3, CCDC171, ZBTB40, RASGEF1B, LIPG, SNTB1, ZNF687, TSPAN14, KLHL20, ZFP3, MARCHF5, LNX2, C2CD2L, TTC39B, LAIR2, RLF, JRKL, CORIN, KCNMB3, TARBP1, MAFB, ZFP41, ZNF74, SVEP1, NOAZFP, FHIT, ARHGEF7, GNA12, ZNF573, KEL, ZNF496, GANC, SLC35B3, NCBP3, SERINC5, ZNF740, CCDC186, CC2D2B, EHMT1, ARHGDIA, ZNF254, MERTK, SMC5, FOXO1, SLC22A15, CX3CR1, TUBA8, RTL5, MED22, DUSP10, PTGFRN, STARD13, FREY1, KLHDC1, CDK9, PHF10, FHIP2A, DNAAF9, GREB1, ACACB, TSC1, DOCK10, ZNF667, TMEM184B, FGL2, ABR, ICA1, ZXDC, KAZN, SECISBP2, SP110, ITGB3, PPIL2, MMP19, CNRIP1, KIAA0753, PMFBP1, N4BP2, LCP2, KRI1, ZNF280C, ZNF844, FOSL1, ANKRD6, PTCH2, NRDE2, SIGLEC1, TBX19, SPECC1L, ZNF469, SMYD4, NDST1, CHKA, ZNF808, ZNF746, ZNF605, HGF, CELF2, ZNF778, GTF2IRD1, APOB, TLN2, SPRY3, GALNT10, KCNAB3, KLHL26, HS3ST2, ZNF526, HEXIM1, PCDHGB4, TAS2R50, STK32B, NPIPB2, SH3BP1, OSBPL10, LPAR5, PIGZ, PPDPF, DAGLA, CSF1R, PCDHGB3, TPRG1, ZC3H10, NAP1L4, SCN8A, PRXL2A, CKAP2L, PLEKHM3, DBF4B, EGR1, CHST12, CD37, TREML1, SPATA2, ZNF554, CPM, PDF, CEP152, ZNF333, WDPCP, TPBGL, LAMB1, NBPF1, TDRD15, SANBR, CLEC12B, PRCD, NOMO2, RARA, KHDRBS2, UCN, SCAPER, VARS1, DVL2, CD163, ZFP69B, RPS6KA2, EFNA3, RNF123, SLC5A11, ACSF3, ZBTB26, HEATR1, AREL1, F13A1, CLK3, SUN3, CLCN2, FZD1, KCNC4, FGD6, HEG1, ZNF417, SP140L, TMEM134, PJVK, USP50, TTYH3, KDR, VEGFD, WSB1, IGHMBP2, PANK1, PHRF1, SV2B, RPIA, VPS37C, PLEKHA7, SLC27A1, SCYL1, ZNF248, SRPK2, NCR3LG1, RBM34, TEX12, PEAK3, KIFC3, TMPRSS5, WDR37, TP53INP2, FKBP14, QPCTL, ZNF804A, VASH1, VAC14, HDAC1, OCEL1, SULT1C2, BTBD8, FURIN, RNF115, LRRK2, MNMIP1, KIZ, ZNF783, CCDC66, KDM2B, MCOLN3, CTNS, HTRA4, TTLL4, DNAJB5, PMS1, SLC22A13, ARHGAP22, ZNF91, WASHC2A, GARNL3, INPP5B, TLR5, MAU2, ZNF418, FN3KRP, TIMELESS, ANPEP, SRSF5, DNAJC18, GNL3L, ZNF341, SELENON, ANKH, DTNB, CDK18, TICRR, TSSK4, DENND3, HPS1, LDLR, SEPTIN3, RBM44, PRLR, SPDYE16, CASKIN2, MICOS10, MYO1C, TMEM65, PCGF3, PTBP1, MED26, MRRF, PRMT5, PHF13, RAB40AL, MBNL2
Column: NIHMS1693697-supplement-4.xlsx-Gene_Module_21-AASS
Caption: and 40 negative correlations among 24 cell populations and 26 gene modules (Figure 5A; **Table S5**)

Paper: PMC8133874 (part 5 of 6)
